Paper: PMC11951066
Source: Rummagene, which extracts columns of genes from supplementary tables. Genes are given as human symbols even where the study used another organism, and not in the table's order.

Column: iovs-66-3-48.nxml-Table_2-Name
Genes (30): ACVRL1, BCL2, CASP7, CD14, CDH2, CDON, CHI3L1, COL6A3, CXCL12, ELN, F11R, HSD11B1, HVCN1, IFI27, IL11, IL1R1, IL33, IL6ST, ISG20, MMP2, PLTP, POSTN, S100A4, SERPINF1, SERPING1, SMAD6, TLR1, TNFSF10, VCAM1, VEGFA

Column: iovs-66-3-48_s002.xlsx-Table_S1-Unnamed_1
Genes (754): ABCA1, ABCB11, ACAA2, ACACA, ACACB, ACOX2, ACSL4, ACSM3, ACTA2, ACTR1A, ACVRL1, ADA2, ADAM17, ADAM9, ADCY7, ADH1B, ADH1C, ADH4, ADH6, ADIPOQ, ADIPOR1, ADPGK, AIM2, AKR1B10, AKT1, ALAD, ALDH3A2, ALDH7A1, ALDH9A1, ALDOB, AMOTL1, AMOTL2, ANAPC1, ANAPC10, ANAPC7, ANGPTL4, AP1G1, AP1S1, AP2S1, APC, APCS, APLP2, APOA1, APOA2, APOA4, APOB, APOC2, APOC3, APOH, APP, AQP8, ARG1, ARHGAP35, ARHGEF2, ARHGEF6, ARRB1, ATF4, ATF7IP, ATG101, ATG2B, ATOX1, ATP6V1E1, ATP6V1F, ATP6V1G2, ATP7A, AXL, BANF1, BAX, BCAP31, BCL2, BCL2L1, BIRC3, BLK, BMP10, BPI, BRAF, BRPF3, BST2, C1S, C3, C3AR1, C4BPA, C5, C6, C8A, C8B, C9, CALM1, CAPN5, CARD9, CASP12, CASP3, CASP4, CASP6, CASP7, CASP8, CAT, CBL, CCL13, CCL19, CCL2, CCL4, CCN2, CCNA2, CCR1, CCR2, CCR4, CCR7, CCS, CD14, CD163, CD180, CD19, CD209, CD244, CD34, CD36, CD3D, CD3E, CD3G, CD4, CD44, CD6, CD68, CD84, CD86, CD8A, CD8B, CDH2, CDH5, CDK4, CDKN1A, CDKN2C, CDON, CEACAM3, CEBPA, CETP, CFH, CFHR1, CFHR4, CFHR5, CFI, CFLAR, CFTR, CHI3L1, CHMP4B, CHUK, CIITA, CKAP4, COL10A1, COL14A1, COL16A1, COL1A1, COL1A2, COL3A1, COL4A1, COL4A2, COL5A1, COL5A3, COL6A3, COL6A5, COL7A1, COX4I2, COX6A1, COX6B1, COX7B, COX7C, CPA3, CPB2, CPN1, CPT1A, CR1, CREB1, CREB3, CREBBP, CRK, CRKL, CRP, CSF1R, CSF3R, CSNK1A1, CSNK1D, CSNK1E, CSNK1G3, CSNK2A1, CSNK2B, CTBP2, CTNNB1, CTNND1, CTSB, CTSD, CTSL, CTSW, CUL1, CUL3, CXCL10, CXCL11, CXCL12, CXCL16, CXCL2, CXCL8, CXCR1, CXCR3, CXCR4, CXCR6, CYBB, CYCS, CYFIP1, CYP1A1, CYP1A2, CYP27A1, CYP2C19, CYP2C8, CYP2C9, CYP2E1, CYP2J2, CYP7A1, CYP8B1, DAPK1, DAXX, DDIT3, DDR2, DEPDC5, DERL1, DERL2, DIAPH1, DLL1, DLL4, DOCK1, DOCK2, DUSP7, DUSP8, DYNLL1, E2F4, EEF2K, EGFR, EGR1, EHMT1, ELN, ELOVL6, EOMES, EP300, EP400, EPAS1, EPHX2, ERC1, ERN1, ERO1A, ERP29, F11R, F5, F8, FABP4, FABP5, FADD, FAP, FAS, FASN, FBP1, FCAR, FCER1A, FCER1G, FCRL2, FGA, FGB, FGD2, FGF19, FGF2, FGF21, FGG, FGL2, FLI1, FLNB, FLT1, FLT4, FN1, FNIP2, FOXP3, FPR1, FRS2, FST, FURIN, FZD2, FZD5, GAB1, GAS1, GATA3, GBP4, GBP5, GCNT1, GLI1, GLI2, GLI3, GLP1R, GNB4, GNG2, GNLY, GNPTAB, GOT2, GPC4, GPR65, GPX2, GPX3, GRB10, GREM1, GSK3B, GZMA, GZMB, GZMH, HADH, HADHA, HAVCR1, HCAR2, HCFC1, HCK, HDAC4, HDC, HIF1A, HIF3A, HIKESHI, HKDC1, HLA-A, HLA-B, HLA-DPA1, HLA-DQA1, HLA-DQA2, HLA-DRA, HLA-E, HLA-F, HLA-G, HMGCS2, HMOX1, HSBP1, HSD11B1, HSD17B4, HSP90AA1, HSP90AB1, HSPG2, HTRA2, HVCN1, ICAM1, ICOS, IFI27, IFI35, IFI6, IFNG, IFNGR1, IGF1, IGF1R, IHH, IKBKB, IL10, IL10RA, IL11, IL12RB2, IL13, IL17A, IL18R1, IL1B, IL1R1, IL1RAP, IL20RB, IL21R, IL27, IL2RA, IL2RB, IL33, IL4, IL6, IL6ST, ILK, INPP5D, INSR, IQGAP1, IRAK3, IRF1, IRF3, IRF4, IRF8, IRS1, ISG15, ISG20, ITCH, ITGA1, ITGA4, ITGA5, ITGA9, ITGB1, ITGB3, ITPR2, JAG1, JAG2, JAK1, JAK2, JMJD4, JUN, KANSL1, KAT6A, KDM2A, KDM3B, KDM5D, KDR, KIF3A, KIR2DL3, KLF5, KLKB1, KLRB1, KLRD1, KLRK1, KMT2D, KNG1, KRAS, LAG3, LAMA3, LAMC1, LAMTOR2, LAMTOR4, LATS1, LATS2, LDLRAP1, LEP, LEPR, LGALS3, LGMN, LILRB2, LIPA, LIPC, LIPG, LOX, LOXL1, LOXL2, LOXL4, LPA, LPAR5, LPCAT1, LPL, LRP1, LRP2, LRP6, LRRC32, LTA, LTB, LYN, MAF, MAML1, MAML2, MAML3, MAP1LC3A, MAP2K1, MAP3K1, MAPK1, MAPK10, MAPK11, MAPK8, MAPK9, MARCO, MASP1, MBTPS2, MECP2, MEF2A, MEFV, MET, MFAP3, MKI67, MLXIPL, MMP1, MMP10, MMP11, MMP12, MMP13, MMP14, MMP16, MMP2, MMP3, MMP7, MMP8, MMP9, MMRN1, MMUT, MOB1B, MS4A1, MS4A2, MS4A4A, MTMR4, MTOR, MUC5B, MYD88, MYL2, MYLK, NCAM1, NCEH1, NCF1, NCF4, NCK2, NCKAP1L, NCOA2, NCOR2, NCR1, NCSTN, NDUFA1, NDUFB5, NDUFB6, NDUFB8, NDUFC1, NDUFS3, NDUFS5, NEDD8, NF1, NFAM1, NFKB1, NID1, NID2, NKG7, NLRC4, NLRP3, NOS1, NOS3, NOTCH1, NOTCH2, NOTCH3, NOTCH4, NPC1, NPHP4, NR1H2, NR1H3, NR1H4, NRIP3, NRP2, NUMB, OAS1, OASL, OCLN, OGT, OSBPL5, P2RY13, P3H3, P4HB, PANX1, PARP1, PARP4, PC, PCCB, PCK1, PDE2A, PDE3B, PDGFB, PDGFRB, PDHA1, PECAM1, PELI1, PELI2, PGM1, PHLPP1, PHYKPL, PIDD1, PIK3C3, PIK3CA, PIK3CB, PIK3R4, PIK3R5, PKHD1, PLCB2, PLCB3, PLCG1, PLCG2, PLG, PLIN4, PLPP4, PLTP, PNOC, PNPLA3, POSTN, PPARA, PPARD, PPARG, PPARGC1A, PPM1A, PPP2CA, PRAP1, PRDX1, PRDX6, PREX1, PRF1, PRKAA1, PRKAB2, PRKACA, PRKACB, PRKAG1, PRKAG2, PRKCA, PRKDC, PRLR, PROS1, PSEN2, PSENEN, PSMB1, PSMB7, PSMB8, PSMC3, PSMD13, PTAFR, PTCH1, PTGER4, PTGS2, PTK2, PTK2B, PTPA, PTPN1, PTPN11, PTPN12, PTPN6, PTPRC, PYGM, RAB7B, RAC1, RAC2, RAC3, RAP1B, RAPGEF1, RAPGEF2, RASGRP4, RBX1, RELA, RELB, RELN, RETN, RGS7, RHO, RIPK3, RNF111, RNF152, ROCK2, RORA, RPS27A, RPS6KA2, RPS6KB2, S100A12, S100A4, SAA1, SCD, SCIN, SDC3, SEC24C, SEC61B, SEH1L, SELENOS, SEM1, SERPINE1, SERPINF1, SERPING1, SERPINH1, SH2D1A, SIGLEC5, SIL1, SIRT1, SKI, SKP1, SKP2, SLC25A10, SLC25A13, SLC2A2, SLC37A4, SMAD2, SMAD3, SMAD4, SMAD6, SMARCC2, SMURF1, SNAI2, SOD1, SORBS1, SOS1, SP1, SP3, SPIB, SPOP, SPOPL, SPP1, SRC, SREBF1, SSR2, SSR4, STAT1, STAT3, STAT5A, STAT5B, STK4, SUFU, SUGT1, SYK, TBC1D4, TBL1XR1, TBX21, TCF7L1, TCF7L2, TCL1A, TEK, TGFB1, TGFB1I1, TGFBR1, TGFBR2, THBS1, THBS2, THBS3, TIMP1, TIMP2, TJP1, TJP2, TLN1, TLR1, TLR2, TLR4, TLR6, TLR8, TM6SF2, TNF, TNFRSF17, TNFSF10, TNFSF14, TNN, TPR, TRADD, TRAF2, TRAF6, TRAT1, TRIB3, TRRAP, TTN, TXN, TXN2, TXNDC5, UBA52, UBE2D2, UBE2N, UBE4B, UQCRB, UQCRFS1, UQCRH, VAMP8, VAV1, VCAM1, VEGFA, VEGFB, VIM, WAS, WWC1, XAF1, XBP1, XIAP, YWHAB, YWHAE, YWHAG, YWHAQ, ZFYVE16

Column: iovs-66-3-48_s002.xlsx-Table_S2-Unnamed_1
Genes (510): ABCA1, ACAA2, ACACA, ACACB, ACOX2, ACSL4, ACTA2, ACTR1A, ACVRL1, ADA2, ADAM17, ADAM9, ADCY7, ADH1B, ADIPOR1, ADPGK, AKR1B10, AKT1, ALAD, ALDH3A2, ALDH7A1, ALDH9A1, AMOTL1, AMOTL2, ANAPC1, ANAPC10, ANAPC7, ANGPTL4, AP1G1, AP1S1, AP2S1, APC, APLP2, APOH, APP, ARHGAP35, ARHGEF2, ARHGEF6, ARRB1, ATF4, ATF7IP, ATG101, ATG2B, ATOX1, ATP6V1E1, ATP6V1F, ATP6V1G2, ATP7A, AXL, BANF1, BAX, BCAP31, BCL2, BCL2L1, BPI, BRAF, BRPF3, BST2, C1S, C5, C8A, CALM1, CAPN5, CARD9, CASP3, CASP4, CASP6, CASP7, CASP8, CAT, CBL, CCL2, CCN2, CCNA2, CCS, CD14, CD44, CD68, CDH2, CDK4, CDKN1A, CDKN2C, CDON, CFH, CFHR1, CFI, CFLAR, CHI3L1, CHMP4B, CHUK, CKAP4, COL10A1, COL14A1, COL16A1, COL1A1, COL1A2, COL3A1, COL4A1, COL4A2, COL5A1, COL6A3, COL7A1, COX6A1, COX6B1, COX7B, COX7C, CPT1A, CREB1, CREB3, CREBBP, CRK, CRKL, CSNK1A1, CSNK1D, CSNK1E, CSNK1G3, CSNK2A1, CSNK2B, CTBP2, CTNNB1, CTNND1, CTSB, CTSD, CTSL, CUL1, CUL3, CXCL12, CXCL16, CXCL2, CXCL8, CYCS, CYFIP1, CYP27A1, CYP2E1, DAPK1, DAXX, DDIT3, DDR2, DEPDC5, DERL1, DERL2, DIAPH1, DOCK1, DUSP7, DUSP8, DYNLL1, E2F4, EEF2K, EGFR, EGR1, EHMT1, ELN, ELOVL6, EP300, EPAS1, EPHX2, ERC1, ERN1, ERO1A, ERP29, F11R, F8, FABP4, FABP5, FADD, FAP, FAS, FASN, FGF2, FGL2, FLI1, FLNB, FLT1, FN1, FNIP2, FRS2, FST, FURIN, FZD2, FZD5, GAB1, GAS1, GBP4, GCNT1, GLI1, GLI2, GLI3, GNB4, GNG2, GNPTAB, GOT2, GPC4, GPX3, GRB10, GREM1, GSK3B, HADH, HADHA, HCFC1, HCK, HDAC4, HIF1A, HIKESHI, HLA-A, HLA-B, HLA-E, HLA-F, HLA-G, HMOX1, HSBP1, HSD11B1, HSD17B4, HSP90AA1, HSP90AB1, HSPG2, HTRA2, HVCN1, ICAM1, IFI27, IFI35, IFI6, IFNGR1, IGF1R, IKBKB, IL11, IL1B, IL1R1, IL1RAP, IL33, IL6, IL6ST, ILK, INSR, IQGAP1, IRF3, IRS1, ISG15, ISG20, ITCH, ITGA1, ITGA4, ITGA5, ITGB1, ITGB3, ITPR2, JAG1, JAK1, JAK2, JMJD4, JUN, KANSL1, KAT6A, KDM2A, KDM3B, KDM5D, KIF3A, KLF5, KMT2D, KRAS, LAMA3, LAMC1, LAMTOR2, LAMTOR4, LATS1, LATS2, LDLRAP1, LEPR, LGALS3, LGMN, LIPA, LIPC, LOX, LOXL1, LOXL2, LOXL4, LPCAT1, LRP1, LRP6, LYN, MAF, MAML1, MAML2, MAML3, MAP1LC3A, MAP2K1, MAP3K1, MAPK1, MAPK10, MAPK11, MAPK8, MAPK9, MASP1, MBTPS2, MECP2, MEF2A, MET, MFAP3, MMP11, MMP12, MMP14, MMP16, MMP2, MMUT, MOB1B, MS4A1, MTMR4, MTOR, MYD88, MYLK, NCAM1, NCEH1, NCK2, NCOA2, NCOR2, NCSTN, NDUFA1, NDUFB5, NDUFB6, NDUFB8, NDUFC1, NDUFS3, NDUFS5, NEDD8, NF1, NFKB1, NID1, NID2, NOTCH2, NOTCH3, NPC1, NPHP4, NR1H2, NR1H3, NRIP3, NRP2, NUMB, OAS1, OCLN, OGT, OSBPL5, P3H3, P4HB, PANX1, PARP1, PARP4, PC, PCCB, PDGFRB, PDHA1, PELI1, PELI2, PGM1, PHLPP1, PIK3C3, PIK3CA, PIK3CB, PIK3R4, PLCB3, PLCG1, PLIN4, PLPP4, PLTP, POSTN, PPARA, PPARD, PPARG, PPARGC1A, PPM1A, PPP2CA, PRAP1, PRDX1, PRDX6, PRKAA1, PRKAB2, PRKACA, PRKACB, PRKAG1, PRKAG2, PRKCA, PRKDC, PROS1, PSEN2, PSENEN, PSMB1, PSMB7, PSMB8, PSMC3, PSMD13, PTCH1, PTGER4, PTGS2, PTK2, PTK2B, PTPA, PTPN1, PTPN11, PTPN12, PYGM, RAB7B, RAC1, RAC3, RAP1B, RAPGEF1, RAPGEF2, RBX1, RELA, RELB, RNF111, RNF152, ROCK2, RORA, RPS27A, RPS6KA2, RPS6KB2, S100A12, S100A4, SCD, SCIN, SDC3, SEC24C, SEC61B, SEH1L, SELENOS, SERPINE1, SERPINF1, SERPING1, SERPINH1, SIGLEC5, SIL1, SIRT1, SKI, SKP1, SKP2, SLC25A10, SLC25A13, SLC37A4, SMAD2, SMAD3, SMAD4, SMAD6, SMARCC2, SMURF1, SNAI2, SOD1, SORBS1, SOS1, SP1, SP3, SPOP, SPOPL, SRC, SREBF1, SSR2, SSR4, STAT1, STAT3, STAT5A, STAT5B, STK4, SUFU, SUGT1, TBC1D4, TBL1XR1, TCF7L1, TCF7L2, TEK, TGFB1, TGFB1I1, TGFBR1, TGFBR2, THBS1, THBS2, THBS3, TIMP1, TIMP2, TJP1, TJP2, TLN1, TLR1, TLR4, TM6SF2, TNFSF10, TPR, TRADD, TRAF2, TRAF6, TRIB3, TRRAP, TXN, TXN2, TXNDC5, UBA52, UBE2D2, UBE2N, UBE4B, UQCRFS1, UQCRH, VCAM1, VEGFA, VEGFB, VIM, WWC1, XAF1, XBP1, XIAP, YWHAB, YWHAE, YWHAG, YWHAQ, ZFYVE16

Column: iovs-66-3-48_s002.xlsx-Table_S3-Unnamed_4
Genes (15): CDH2, CHI3L1, COL6A3, IL33, MYOC, POSTN, S100A4, SERPINF1, SNAI1, SNAI2, TWIST1, TWIST2, VCAM1, VEGFA, VIM
